Paper: PMC12661309
Source: Rummagene, which extracts columns of genes from supplementary tables. Genes are given as human symbols even where the study used another organism, and not in the table's order.

Column: mmc1.pdf-5-Unnamed_0
Genes (15): ARRDC4, CDH10, DHRS9, GABRR2, GAP43, GPR149, GRIN3A, GRM7, HLA-DRB1, IRAK1, MGAT4C, NLGN4Y, NNAT, SCG2, ZNF560

Column: mmc2.xlsx-Table_S2-Table_S2_Differentially_expressed_genes_DEG_between_CTL_and_DS_groups_in_day_90_brain_organoids
Genes (1201): A4GALT, AARD, ABCA13, ABCA4, ABCB11, ABCC6, ABCD2, ABLIM3, ACHE, ACP3, ACSF2, ACTL6B, ADAM28, ADAMTS15, ADARB2, ADGB, ADGRB3, ADGRE5, ADGRF1, ADGRG2, ADH1C, ADH6, ADH7, ADRA2A, AFF2, AGAP2, AGBL2, AGR2, AGR3, AIF1, AIPL1, AJAP1, AK5, AK7, AK8, AKAP7, AKNA, ALDH1A1, ALDH1A2, ALDH3A1, ALDH3B1, ALDH3B2, ALK, ALOX15, AMIGO2, AMPD3, ANK2, ANKK1, ANKRD24, ANKRD35, ANKRD65, ANKRD66, ANKS1B, ANKUB1, ANO9, ANXA1, ANXA2, ANXA3, AP1M2, AP1S3, APBA1, APOA2, APOA4, APOBEC4, APOL2, AQP1, AQP3, AQP5, AREG, ARG2, ARHGAP20, ARHGAP27, ARHGAP36, ARHGEF19, ARHGEF4, ARHGEF5, ARMC3, ARPP21, ARRDC4, ARSF, ASPM, ASXL3, ATOH7, ATP1A4, ATP2B1, ATP6V0E2, ATP6V1B1, ATP6V1C2, ATP8A1, ATP8A2, ATP8B1, ATRNL1, B3GALT1, B3GALT2, B3GAT2, B4GALT1, BACH2, BAIAP2L1, BCAM, BCAS1, BEST4, BEX2, BICDL2, BLACAT1, BLNK, BMPR1B, BNIPL, BPIFA1, BPIFB1, BRINP1, BSPRY, BTC, BTNL9, C11orf16, C11orf97, C1QL3, C1QTNF9, C1RL, C1orf115, C1orf116, C1orf141, C1orf210, C1orf54, C1orf87, C20orf96, C22orf15, C2orf80, C3, C3orf70, C4orf50, C5AR1, C6orf118, C6orf132, C7, C7orf57, C8orf34, C8orf48, CA14, CABCOCO1, CABP5, CACNA1B, CACNA1E, CACNA1F, CACNA2D1, CACNA2D4, CACNG6, CADM3, CALCB, CALM1, CALN1, CAMK2N2, CAMK4, CAMKV, CAPG, CAPN13, CAPNS2, CAPS, CAPSL, CASP4, CAST, CASZ1, CATIP, CBLN4, CCDC152, CCDC17, CCDC170, CCDC180, CCDC184, CCDC187, CCDC190, CCDC33, CCDC40, CCDC60, CCDC69, CCDC78, CCDC81, CCDC85A, CCDC89, CCL28, CCN2, CCNB2, CCND1, CCNO, CCSER1, CD164L2, CD207, CD38, CD55, CD74, CD9, CDC14A, CDC20, CDC20B, CDC42BPG, CDC50B, CDCP1, CDH10, CDH13, CDH26, CDH7, CDH9, CDHR1, CDHR4, CDK5R2, CDKL2, CDKN1C, CDKN2D, CEACAM5, CEACAM6, CELF4, CELSR1, CERKL, CES1, CFAP100, CFAP107, CFAP126, CFAP141, CFAP157, CFAP161, CFAP210, CFAP221, CFAP251, CFAP276, CFAP299, CFAP300, CFAP43, CFAP45, CFAP46, CFAP47, CFAP52, CFAP53, CFAP54, CFAP57, CFAP58, CFAP65, CFAP69, CFAP70, CFAP73, CFAP74, CFAP77, CFAP95, CFAP97D2, CFAP99, CGN, CH25H, CHD5, CHMP4C, CHRM3, CHRNA1, CHST1, CHST2, CHST6, CHST9, CHURC1, CIB1, CIBAR2, CIMIP5, CIMIP6, CIT, CLCA2, CLCN4, CLDN11, CLDN19, CLDN3, CLDN4, CLDN7, CLDN9, CLEC4F, CLIC5, CLIC6, CLMN, CLSTN2, CLXN, CMTM7, CNGA4, CNTN1, CNTN4, CNTN5, CNTNAP5, COL17A1, COL19A1, COL22A1, COL25A1, COL2A1, COL4A1, COL8A1, COL9A2, CORO1A, CP, CPLX4, CPNE4, CPXM2, CRABP2, CRACDL, CRB2, CRB3, CREB3L4, CREG2, CRIM1, CRMP1, CROCC2, CRX, CRYBA1, CRYBB1, CRYM, CSF1R, CSGALNACT1, CSMD1, CSMD3, CSRNP3, CTNND2, CTSF, CTSH, CTSS, CTTNBP2, CXADR, CXCL16, CXCL17, CYB5R2, CYBA, CYP2F1, CYP2R1, CYP46A1, CYP4B1, CYRIA, DAB1, DACH2, DACT1, DAPL1, DAPP1, DAW1, DCDC1, DCDC2B, DCLK3, DCT, DERL3, DEUP1, DGCR6, DGKK, DHRS9, DIRAS3, DIS3L, DISC1, DLEC1, DLGAP2, DMKN, DNAAF1, DNAAF3, DNAAF6, DNAAF8, DNAH11, DNAH12, DNAH2, DNAH3, DNAH5, DNAH7, DNAH9, DNAI1, DNAI2, DNAI3, DNAI4, DNAI7, DNAJC6, DNHD1, DNM3, DOCK8, DOK3, DPP10, DPP6, DPP7, DPYD, DRC1, DRC10, DRC12, DRC7, DSCAM, DSEL, DSG2, DSP, DTHD1, DUS4L-BCAP29, DUSP9, DYDC2, DYNC1I1, DYNLRB2, DYNLT4, DYNLT5, DZIP1L, ECT2L, EFCAB10, EFCAB12, EFEMP1, EFHC2, EFNA1, EGF, EHF, EHHADH, EIF1AX, ELAVL2, ELF3, ELF4, ELF5, ELMO1, ELN, EML3, ENOSF1, ENPP5, ENTPD8, ENTREP2, EPAS1, EPB41L4B, EPHA2, EPHA5, EPHA6, EPHA7, EPHX2, EPN3, EPPIN, EPS8L2, ERBB2, ERBB3, ERC1, ERC2, ERICH5, ESRP1, ESRP2, EVPL, F11R, FABP4, FAIM, FAM107A, FAM110B, FAM163B, FAM216B, FAM241A, FAM3D, FAM47E, FAM78B, FAM81B, FAM9C, FANK1, FAT3, FBXO41, FBXW4, FER1L6, FGF12, FHAD1, FIGNL2, FKBP10, FLRT2, FOLR1, FOSB, FOXA1, FOXI3, FOXJ1, FOXN4, FRAS1, FRK, FRMD3, FRMPD4, FRRS1L, FUCA2, FZD5, GABRA1, GABRA3, GABRA4, GABRA5, GABRB1, GABRB2, GABRB3, GABRG1, GABRG2, GABRP, GABRR2, GALM, GALNT3, GALNT5, GALNTL6, GALR2, GAP43, GAS2L2, GDF15, GFRA1, GGT6, GGTA1, GJB3, GLRA3, GMNC, GNAI1, GNAL, GNB3, GNB4, GNPTAB, GPD1L, GPR139, GPR45, GPR87, GPRC5A, GPRIN1, GPRIN3, GRAMD2B, GREP1, GRHL2, GRHL3, GRIA2, GRIA3, GRID1, GRIK2, GRIK3, GRIN2B, GRIN3B, GRM3, GRM5, GRM7, GSAP, GSTA3, GSTM1, GTF2H2, GTSE1, GUCY2C, H1-2, H2AC6, H2BC12, H2BC4, H3C10, H3C6, HCLS1, HCN1, HCRTR2, HDC, HEATR9, HGF, HGFAC, HHLA2, HJURP, HLA-E, HMGCLL1, HOATZ, HOMER1, HOXB13, HOXC10, HOXC4, HOXC9, HOXD9, HPCAL4, HRH1, HS3ST2, HS3ST4, HS3ST6, HS6ST3, HSD17B2, HSH2D, HSPA6, HSPB1, HSPB8, HTR1A, HTR7, HYDIN, HYI, ID2, IFITM2, IFITM3, IL13RA2, IL1R1, IL20RA, IL5RA, IL6R, ILDR1, ILDR2, INA, INPPL1, IP6K3, IQANK1, IQCH, IQCJ-SCHIP1, IQGAP3, IQSEC2, IQUB, IRAK1, IRF5, IRF6, IRX6, ITGAL, ITGB4, ITGB6, ITPKB, JCAD, JPH3, JPH4, KCNC2, KCND2, KCNE3, KCNJ13, KCNJ16, KCNJ3, KCNJ6, KCNK12, KCNK2, KCNN2, KCNQ5, KCNV1, KCNV2, KCTD12, KDR, KHDRBS2, KIAA0319, KIDINS220, KIF14, KIF18B, KIF19, KIF20A, KIF24, KIF2C, KIF3B, KIF6, KIFC2, KIRREL3, KLF5, KLHDC9, KLHL1, KLHL6, KRT15, KRT17, KRT18, KRT19, KRT4, KRT5, KRT7, KRT8, KRT80, LAMA3, LAMB3, LAMC2, LCA5L, LCN12, LCN2, LDLRAD1, LDLRAP1, LGR6, LHFPL4, LIM2, LINGO2, LIPG, LIPH, LLGL2, LMNTD1, LMO3, LMOD1, LPAR3, LPIN3, LRFN5, LRP11, LRP1B, LRRC18, LRRC23, LRRC43, LRRC46, LRRC4C, LRRC71, LRRC74B, LRRC8B, LRRTM4, LSR, LY6H, LYPD2, LYPD6B, MAB21L2, MAB21L4, MACC1, MACROD2, MAK, MAMLD1, MAP10, MAP1B, MAP3K19, MAPK15, MAPT, MARCHF10, MARCHF4, MARVELD2, MARVELD3, MB, MCIDAS, MCOLN3, MECOM, MEF2C, MEIS1, MET, MFNG, MGAT5B, MGMT, MICAL2, MISP, MKI67, MLPH, MMP10, MMRN1, MORN5, MOV10, MPZL2, MROH9, MS4A8, MUC1, MUC15, MUC16, MUC3A, MUC4, MUC5AC, MVP, MYCBP, MYH14, MYO3B, MYO5A, MYO5C, MYOF, MYRIP, NALF1, NAP1L2, NAT1, NAV3, NBEA, NCAM2, NCF2, NCMAP, NDE1, NDST3, NECAB1, NECTIN4, NEFL, NEGR1, NEK10, NEK11, NEK2, NEK5, NEK9, NELL1, NELL2, NEUROG1, NFATC2, NGFR, NHLRC4, NKAIN2, NKAIN4, NLGN4Y, NLRX1, NMRAL1, NMRK2, NOL4, NOS2, NOTCH2, NPHP1, NPIPB15, NPY, NQO1, NR4A1, NR4A2, NRG3, NRG4, NRGN, NRIP3, NRSN1, NRXN1, NRXN2, NSF, NSG2, NSUN7, NT5DC1, NTNG1, NUP62CL, NWD1, NYAP2, OCA2, ODAD1, ODAD2, ODAD3, ODAD4, ONECUT3, OSTN, OTULINL, OTX2, OVOL2, OXTR, P2RX3, P2RY2, PADI1, PARM1, PARP12, PARP9, PAX3, PAX6, PAX7, PAX8, PCARE, PCDH11X, PCDHGA10, PCDHGA3, PCDHGA6, PCDHGB4, PCLO, PCOLCE2, PCP4L1, PCSK9, PDE1A, PDE1B, PDE6H, PDLIM1, PDYN, PDZD7, PEG3, PERP, PGGHG, PGM2L1, PGM5, PIERCE1, PIGR, PIH1D2, PINLYP, PIR, PITPNC1, PITX1, PITX2, PKHD1L1, PKIA, PKP1, PKP3, PLAAT3, PLAC8, PLEKHB1, PLEKHG6, PLEKHG7, PLEKHH2, PLEKHS1, PLK1, PLP1, PLPP2, PLPP5, PLPPR1, PLPPR4, PLPPR5, PLXNB3, PMEL, POF1B, POU2AF1, POU4F1, PPL, PPM1E, PPM1J, PPM1L, PPP1R42, PPP2R2C, PPP3CA, PREP, PRICKLE3, PRKAR2B, PRKCB, PRKCE, PRODH, PROKR2, PROM1, PRR15, PRR15L, PRR29, PRRG1, PRRG2, PRRG4, PRSS22, PRSS33, PRSS8, PSD, PSMB10, PTGER2, PTPN5, PTPN6, PTPRK, PTPRN2, PTPRT, PUS7L, PYCARD, PZP, RAB25, RAB3C, RALYL, RAPGEF4, RAPGEF5, RARRES2, RASEF, RASGRF1, RASGRP2, RASL11B, RASSF6, RAX, RBBP8NL, RBFOX1, RBKS, RBM11, RBM20, RBM47, RDH10, RFX2, RGL3, RGR, RGS11, RGS22, RGS7, RIBC1, RIBC2, RIMKLA, RIMS1, RIMS4, RIPK4, RIPPLY2, RLBP1, RNF144B, RNF182, ROPN1L, RORC, RP1, RPH3A, RPRM, RRAD, RREB1, RSPH1, RSPH10B, RSPH4A, RTBDN, RTN1, RTP4, RUNDC3B, RUNX1, RUNX2, RUNX3, RYR2, S100A11, S100A13, S100A14, S100A16, S100A2, S100A4, S100A8, S100A9, S1PR5, SACK1E, SAMD15, SATB2, SATL1, SAXO2, SCD5, SCGB1A1, SCGB2A1, SCIN, SCN2A, SCN3B, SCNN1A, SCRT1, SCUBE1, SDC4, SELENBP1, SEMA3C, SERPINB1, SERPINB11, SERPINB13, SERPINB3, SERPINB7, SERPINF1, SERPINI1, SERTM1, SERTM2, SEZ6L, SFRP5, SGMS2, SGPP2, SGSH, SH2B3, SH3GL2, SH3GL3, SHANK1, SHISA7, SHROOM3, SIAH3, SIK1, SIPA1L1, SIX1, SIX2, SIX6, SKAP2, SLC13A2, SLC15A5, SLC16A5, SLC18A2, SLC23A1, SLC24A2, SLC25A43, SLC26A4, SLC26A8, SLC27A2, SLC28A3, SLC2A1, SLC2A10, SLC30A3, SLC35D2, SLC35D3, SLC39A12, SLC44A4, SLC4A10, SLC6A14, SLC7A14, SLC7A2, SLC8A2, SLC8A3, SLC9A6, SLC9A7, SLCO4C1, SLFN11, SLFN13, SLITRK6, SLPI, SMIM17, SMIM31, SMIM5, SNAP25, SNAP91, SNCA, SNCB, SNTB1, SNTG1, SNTN, SNX32, SORCS3, SOX3, SPAG1, SPAG17, SPAG5, SPAG6, SPAG8, SPATA17, SPATA18, SPATA4, SPATA6, SPEF1, SPHKAP, SPRR1B, SPRR3, SRD5A1, SRD5A2, SRPRA, SSC5D, SSH3, SSTR1, ST14, ST6GAL2, ST6GALNAC1, ST6GALNAC2, ST6GALNAC3, STAT5A, STEAP3, STEAP4, STK26, STK33, STMND1, STOML3, STOX1, STUM, STX19, STXBP5L, SVOPL, SYBU, SYK, SYN1, SYN2, SYNDIG1, SYNE4, SYNPR, SYT1, SYT13, SYT4, SYTL1, TAB3, TACR3, TACSTD2, TAFA1, TAFA2, TANC2, TAPBPL, TCN1, TEKT1, TEKT4, TENM1, TENM3, TEX26, TINCR, TKTL1, TLCD1, TLL2, TLR1, TMC4, TMC5, TMCC3, TMCO4, TMEFF2, TMEM108, TMEM125, TMEM132B, TMEM184A, TMEM190, TMEM212, TMEM232, TMEM271, TMEM40, TMEM45B, TMEM63A, TMPRSS11A, TMPRSS11D, TMPRSS3, TMPRSS4, TNFRSF12A, TNFSF10, TNNC1, TNR, TOGARAM2, TPPP3, TRAM1L1, TRDN, TRIM29, TRIM56, TRIM67, TRIP6, TRNP1, TROAP, TRPM1, TRPV4, TSHZ3, TSPAN1, TSPAN10, TSPAN19, TSPAN7, TSTD1, TTC12, TTC16, TTC29, TTC6, TTC9B, TTLL10, TTLL6, TUBA4B, TUBB4A, TULP1, TYMP, TYR, TYRP1, UBE2C, UBXN10, UGT2A1, UNC5D, UNC93B1, UPK1B, VAMP8, VAV1, VGLL1, VILL, VMO1, VSNL1, VSX2, VTCN1, VWA2, VWA3A, VWA3B, VWA5B1, VWDE, WDR38, WDR49, WDR72, WDR93, WFDC2, WNT10A, WNT10B, XKR4, XKR7, XPNPEP3, YBX2, YWHAH, ZBBX, ZC2HC1C, ZCCHC12, ZDHHC14, ZFP36, ZIC2, ZIC3, ZIC5, ZMYND10, ZMYND12, ZNF365, ZNF439, ZNF474, ZNF506, ZNF558, ZNF560, ZNF568, ZNF626, ZNF750, ZNF860, ZNF883
